Gene lists read by software from the paper's tables and supplementary files (Rummagene). Names were converted to human gene symbols, whatever the organism studied; row order is not kept.

Genes (7): ARHGAP27, BMAL1, FAM120AOS, MAPT, OLIG1, PFN4, VWDE
Column: v1.xml-Table_2-FDR-Value

Genes (6): AKT3, BARHL2, BIN3, HP, KPNA2, PARK7
Column: v1.xml-Table_2-Mapped_Gene

Genes (5): AKT3, BMAL1, FAM120AOS, MAPT, PFN4
Column: mmc2.xlsx-Supplementary_Table_14-Unnamed_10

Paper: PMC13571574
